Paper: PMC10046202
Gene lists read by software from the paper's tables and supplementary files (Rummagene). Names were converted to human gene symbols, whatever the organism studied; row order is not kept.

Column: brainsci-13-00506.nxml--Gene
Caption: NOH-associated SNPs and other SNPs in LD with the former ones are presented in **Table 6**  Enrichment analysis of SNPs associated with NOHIP6K2SH3GL2SCN2ASH3GL2-SCN2AITGA8NDUFAF2PRKAR2ASLC25A20ELOVL7QARS
Genes (13): CCDC62, FAM47E-STBD1, GCH1, IP6K2, ITGA8, LRRK2, LZTS3, NDUFAF2, SCN2A, SH3GL2, SIPA1L2, SNCA, TMEM175

Column: brainsci-13-00506.nxml--Influence_on_Gene
Genes (9): AMT, ATG14, CCDC158, DGKQ, FAM47E, GMPPB, HIP1R, ITGA8, WDR6

Column: brainsci-13-00506.nxml--Targeted_Genes
Genes (8): AMT, ATG14, DGKQ, FAM47E, GMPPB, HIP1R, ITGA8, WDR6

Column: brainsci-13-00506.nxml--Genes_Involved
Genes (8): ELOVL7, IP6K2, ITGA8, NDUFAF2, PRKAR2A, SCN2A, SH3GL2, SLC25A20
